Source: Rummagene, which extracts columns of genes from supplementary tables. Genes are given as human symbols even where the study used another organism, and not in the table's order.

Genes (752): HDHD3, FADS2, CTTNBP2NL, GNL3, PPP3CA, MOGS, AKAP8, PLP2, USP47, CAT, NUCB1, PTGES3, CRTAP, SF3A3, SYNPO, YWHAH, TMOD3, GLYR1, CPSF1, PPP1R13L, PRKAR1A, DEK, PSAT1, NT5C, FKBP3, ANXA5, ALDH7A1, GLRX, PTTG1IP, SKIC2, NOP14, UTP15, PRKCD, GOLGA5, CSTB, PURB, SNW1, PDHB, ACLY, CDK2, STON1, RPS6KA4, DCUN1D1, DNAJB11, LLGL1, DYNLT3, KGD4, SORBS3, RPS27L, ADD1, THEM6, SCPEP1, TGFB1I1, CBX5, CPSF2, PDLIM2, MTCH1, RASA4, LMAN1, LIMS1, NUP153, NPM1, HNRNPDL, PACSIN2, GNAO1, DNM1, BRIX1, RSU1, GABPA, PREP, IDH3G, CTSD, MYO1D, MPC2, MCM2, PSIP1, MYL6, MCM5, TARDBP, LMNB1, HADHB, NDUFS3, PARP1, NDUFA5, FLNA, CERS5, CACYBP, MARCKSL1, PHLDB2, HNRNPLL, IMMT, TECR, DLAT, FKBP5, RANBP1, HDAC1, LSM12, CD81, PLEC, NDUFB11, CDC5L, ATP6V1D, DECR1, SF3A1, SETD7, NUP214, TWF2, BAZ1B, MCCC2, SNRPB2, IDI1, NT5DC2, PLGRKT, MCM7, SLK, FXR1, SERPINH1, GCDH, MACROD1, PTGFRN, SMARCA4, SMU1, ACTR2, PMVK, AGA, BROX, HNRNPF, EIF4E, TMED10, WDR12, ARHGEF2, PFDN6, UQCRFS1, TOP1, SUCLA2, TCOF1, FLII, OSBPL3, MCM4, NDUFA10, RIC8A, AHCY, PCNP, NDRG1, GOT2, CPT2, RBM10, CCNY, FHL3, HSD17B10, PBXIP1, TOMM40, TRIM28, CRYAB, DIS3, PA2G4, FMNL3, SNRPD2, EXOSC9, MKI67, NAGA, EPB41L3, RPL27, SMARCC2, NSUN2, SUCLG2, SSB, SRSF1, BAG6, HSP90AB1, CAPG, ZC3H18, MYH10, PLA2G15, ITGB1, ERLIN1, ADCK1, MTHFD2, FBL, HMGA1, LSM4, TPD52, ARMC6, TCERG1, PCYT1A, ILF3, PNKP, UBE2O, ITSN1, ASAH1, PRPF4, ACTN4, ERI1, MMAA, PLBD2, ACADM, SMC4, NDUFA8, UCHL5, PRDX1, SEH1L, CTSB, SNRPA1, TALDO1, LPP, EPHX1, SMC1A, HCFC1, PSMB5, ZC3H14, WNK1, ARHGAP5, RUVBL2, RBBP9, PPAT, RCC2, NCAPD2, MCM6, VWA5A, MSH2, PDP1, ALOX5, EIF1AY, SRSF3, PPP2R5D, HADHA, NFKB2, NUP37, SNRNP70, FKBP4, DAB2, CYB5R1, KANK2, PIH1D1, TAGLN, G6PD, TMED3, HNRNPAB, ZFR, PAFAH1B2, GLUD1, TMLHE, COPG1, CPT1A, RPL14, POR, COPB1, SNRPF, EHD1, CHD4, SEC23A, PAICS, TCP1, ITGAV, ERP44, TAOK1, PDLIM5, FOSL2, HEXB, PHC2, GNPNAT1, AHCTF1, PDS5B, P4HB, TNPO1, CERS2, ZC3H11A, PBDC1, NDUFA9, JPH2, SDHB, WDR18, CNBP, APOOL, STAG2, ESYT1, COPS7A, CFDP1, SCRN2, CCT6A, TOM1L2, HIBADH, GMPPB, CHD1, GNB1, SLC25A12, VCP, GALE, PCCB, MRRF, APRT, MTAP, SUCLG1, SFXN1, PCBP4, NUMA1, WLS, PYCR2, PXN, DNAJC2, NOP56, HP1BP3, AKR1A1, FAH, MYL9, NDUFV1, PDCD10, POLD1, PPP4R1, CYB5B, DHFR, PSMC4, FERMT2, ACOT9, ANXA2, PSMC2, SF3B2, TPR, SRSF7, TBL1X, AAAS, PRMT1, IDH3A, RAI14, MECR, IRF2BP2, GNG5, SF3B3, PHF5A, ACO2, ACSF2, TNPO2, ACOT7, CREB1, GCLM, NDUFA7, MECP2, NUP54, SART1, MAD2L1, SACM1L, GBA1, PRPF31, GANAB, LETMD1, AGPS, CORO2B, PDGFRB, PDLIM4, ANPEP, EBP, CPNE2, ERH, RPAP3, RFC3, SMC3, GAA, LMO7, CCT3, RFC5, ARID2, DNM2, ACTC1, MVK, FAM114A1, PUF60, CIAO1, CDK1, CORO1B, DDX39B, BCAT2, FARP1, ATP6V1C1, FN1, SRSF2, TLN2, ATXN2, EPDR1, NAP1L4, AK3, CLIC1, UQCRB, PDIA5, LETM1, CCT4, LBR, SMC2, DDX46, DNAJC5, FASN, FUBP1, PPIB, GNPDA1, PDLIM1, DDAH1, HDAC2, UBE4B, EXOSC1, PLCD1, RMDN1, FKBP11, MVP, STMN1, DLST, CCT2, RABGAP1, PLRG1, ITGB5, TMED7, HNRNPH1, MCM3, TMX1, SLTM, FAR1, ASL, PPOX, CYTH3, NFIC, CDC37, USP7, THBS1, ETFDH, VIM, TUFM, PTPN23, NDUFB9, SRP72, TXNRD2, TUBB3, AP1S1, ILK, APPL1, SCAMP1, PRDX4, NDUFA3, YWHAZ, RPP40, SMARCC1, RAN, IVNS1ABP, PPIC, TCEA1, NUCLEOLIN, EIF4A2, NDUFA13, PSMA3, SNRNP200, GSR, MDH1, XRCC5, WBP11, KIF2A, PNP, THRAP3, CTSZ, PGD, BCLAF1, FEN1, ARCN1, RPA1, PRPF6, NDUFA11, PSPC1, PPIH, NDUFA2, HAT1, PLS3, SFXN3, TOR1AIP1, GRN, ARGLU1, NDUFV3, VWA8, CPQ, PLD3, PGM3, ASAP1, TMED2, PRDX3, CAMK1, CCT7, ACAD8, ZYX, CYC1, GLOD4, PARP4, NQO1, PYGM, NDUFS7, SACS, IK, OGDH, VASP, EIF6, LRRFIP1, CAV1, SLC9A1, PGM2, PC, CCDC102A, STIP1, STUB1, ETFA, CSE1L, PNN, AIF1L, CCT5, STAT3, AIDA, NONO, GOLT1B, EML2, ISOC2, PSMB6, BAIAP2, DAG1, H6PD, NUCKS1, AP3D1, NDUFB10, RFC2, AGL, S100A13, PARVA, RUVBL1, PON3, HIP1R, PPFIBP1, DHX15, VRK1, AP1M1, SF3B1, FTH1, PCM1, ALDH3B1, CWC22, CPSF3, GLG1, NPEPPS, HSPB8, DIMT1, U2AF2, NDUFV2, SSRP1, SNRPD3, RPS6KA3, GMPPA, HTATSF1, NAA25, LUC7L, USP14, EZR, SUPT16H, MSH6, PRPSAP1, PSMA7, ADAM10, UFM1, CLIP1, ESYT2, GIPC1, CASP3, UGGT2, NUDCD3, ACAA2, ECHS1, NDUFS1, NAGK, RALY, UQCRC1, SRSF11, SAMM50, SNRNP40, NDUFB8, HSPA14, RBM28, HYOU1, MTOR, LGALS3, ELAVL1, SUN1, RASA1, GATAD2B, HMGB2, HNRNPL, ANXA1, TOLLIP, CDK9, EIF2B5, PRPS2, IFI16, PCNA, DERA, PGAM5, SEC23IP, COPB2, PGAM1, NOP16, MYH9, AGO2, WDR5, D2HGDH, PSMC5, CKB, CNN3, PSMD1, RALA, ABLIM1, MCTS1, PDIA3, HSPB1, BPHL, FABP5, COX6A1, HOOK3, AMDHD2, HSD17B12, CASP8, USO1, NAP1L1, HSPA4L, GLA, TOP2B, EIF5, CHCHD6, GNB2, ATP6V1B2, PURA, AIFM1, ALDH4A1, BAG5, CCT8, PRDX2, SEC31A, PI4KA, NASP, ACADS, SAE1, FYCO1, IARS2, ACTN1, CAST, MTA2, SMAD2, ACTG1, NMT2, ZW10, TNS3, MYO1C, DNAJC13, UQCRC2, COPE, PLOD2, RAD21, FHL2, PKN1, CTBP2, FIS1, RBM17, TRIM16, PLOD1, MPST, HIBCH, ESD, PDLIM7, VCL, SQSTM1, ASH2L, CSAD, PPP1R9B, EIF4A3, MYO1E, HEXA, TBC1D17, DPP7, PFDN1, PRDX5, LTA4H, SRRT, CRABP2, RPS26, LARP7, HDHD2, GNG12, RCC1, COL8A1, NDUFA12, SNX9, PITRM1, CNN2, RAP1B, HNRNPA0, MPRIP, TJP2, GLTP, PCYOX1, GMPS, ELP2, TBCB, CSRP2, TMPO, MAOA, PLEKHO2, PSMA6, ARFIP1, SWAP70, UGGT1, PCCA, NSFL1C, CTNNBL1, CBR4, MTA1, MTCH2, P4HA1, RBBP7, PEBP1, RCN2, CMPK1, SFPQ, GSTZ1, PIR, HAGH, NUCB2, HNRNPD, THUMPD1, SEC24A, CBX3, SNX4, NDUFS2, PALLD, NHERF1, SURF4, GRPEL1, GTF2F1, SF3B5, VAMP5, HSP90AA1, TNS1, EXOC4, RRAS2, MAP7D1, GSN, DLD, COTL1, RPA2, PON2, COX6B1, NUDT5, TRAP1, MATR3, RBBP4, ITPR3
Column: 41467_2021_22369_MOESM10_ESM.xlsx-Figure_3d-human_gene_name

Genes (186): PFDN2, PPID, DNAJC5B, DNAJC19, CCT6A, TXNDC11, FKBP14, DNAJB5, DNAJC14, DNAJC8, DNAJC13, HSPA12B, CDC37L1, NUDC, PDIA5, RPAP3, TCP1, CCT2, TRAP1, FKBP7, TXNRD1, BBS10, HSPA8, GAK, DNAJB4, PIH1D1, AIP, BAG3, FKBP6, DNAJC22, P4HB, CLPB, EDEM1, BBS12, DNAJC4, SGTA, PFDN6, FKBP4, DNAJB7, HSPB2, STIP1, HSPB6, DNAJC5, TTC5, HSPB3, AIPL1, HSPA5, PDIA4, FKBP5, HSPB1, FKBP8, TTC4, PFDN1, HSPE1, DNAJB11, DNAJB2, URI1, DNAJC28, PDIA6, DNAJB9, DNAJA3, PFDN5, MKKS, HSP90AA1, DNAJC6, HSPA14, DNAJC16, CRYAB, HSP90AB1, DNAJB8, HSPA6, VCP, HSPA13, PTGES3, DNAJB13, BAG1, DNAJA1, EDEM2, UXT, ODF1, TTC1, RUVBL2, CDC37, GRPEL2, PDIA3, DNAJC30, CLGN, TXNDC12, HSPA1B, FKBP1A, UNC45B, DNAJB12, SACS, IFT25, HSPA2, DNAJC3, HSPA4, PHB2, ST13, DNAJC7, BCS1L, FKBPL, DNAJC21, TSC1, STUB1, DNAJA2, SGTB, VBP1, BAG4, RUVBL1, HSPB7, HSPH1, TMX1, HSPB8, PPIA, DNAJC25, CCT5, FKBP9, FKBP3, AHSA1, DNAJB14, HSCB, SERPINH1, CLPX, CCT6B, DNAJB6, GRPEL1, DNAJC27, ERP44, CCT7, TXNDC5, DNAJB1, CCT4, CANX, HSPA12A, UNC45A, DNAJA4, DNAJC9, DNAJC11, HSPA9, FKBP2, FKBP1B, MZB1, HYOU1, TMX2, SUGT1, CCT3, CCT8, PPP5C, CCT8L2, CHORDC1, HSPB9, DNAJC2, BAG2, FKBP11, HSPA4L, HSP90B1, PDIA2, DNAJC5G, EDEM3, FKBP15, DNAJC15, HSPA1A, TOMM34, HSPA1L, DNAJC24, DNAJC18, HSPBP1, CALR, PFDN4, TMX3, DNAJC10, PPIB, PHB1, SIL1, SEC63, HSPD1, DNAJC17, DNAJC12, PPIC, BAG6, FKBP10, PDRG1, TTC36, BAG5, DNAJC1
Column: 41467_2021_22369_MOESM10_ESM.xlsx-FIgure_4c-Gene_name; 41467_2021_22369_MOESM10_ESM.xlsx-Figure_s6c-Gene_name

Genes (190): SEC63, CCT3, TXNDC5, HSPD1, TOMM34, DNAJA3, PDIA6, MZB1, DNAJB13, TRAP1, DNAJA1, PPIA, CRYAA, PFDN1, HSPA1B, DNAJC6, RUVBL1, FKBP2, FKBP9, CDC37L1, TOMM70, DNAJC17, DNAJB8, ERO1B, RUVBL2, FKBP10, HSPA1L, HSP90B1, CRYAB, IFT25, TMX3, DNAJC18, AIP, HSPA12B, BAG3, DNAAF4, TMX2, TTC36, HSPA13, CDC37, BAG1, FKBP6, PPIC, ERP44, HSPBP1, P4HB, GAK, HYOU1, HSPB6, DNAJC5, HSPA2, FKBP7, TCP1, CLGN, CCT8L2, DNAJC1, DNAJC30, HSP90AB1, EDEM1, CCT6A, HSPA12A, DNAJC15, DNAJC3, MKKS, BAG5, BCS1L, CCT2, HSPB3, HSPA4L, FKBP11, FKBP3, PDIA3, HSPA4, ERO1A, GRPEL1, ST13, DNAJB11, TXNDC12, HSPB1, SGTA, PHB1, HSPA8, CCT4, DNAJC25, PDIA2, DNAJC27, DNAJB14, FKBP5, URI1, FKBP8, PFDN6, FKBP1B, CHORDC1, BAG2, CCT8, DNAJC13, TSC1, CCT6B, PPP5C, HSPA14, CLPB, AHSA1, GRPEL2, TTC5, DNAJC22, PDRG1, EDEM2, CCT7, BBS12, DNAJC11, SIL1, FKBP1A, VCP, FKBPL, BAG6, UXT, HSPE1, PIH1D1, DNAJC24, PTGES3, PDIA4, DNAJC5B, TXNDC11, BBS10, DNAJC21, EDEM3, AIPL1, TTC4, HSPA1A, DNAJC19, DNAJC14, HSPB8, DNAJB4, CANX, DNAJB12, PPIB, SGTB, RPAP3, SERPINH1, CCT5, DNAJC12, ODF1, DNAJC28, HSPB9, DNAJB9, DNAJB1, HSPB2, FKBP14, UNC45A, TXNRD1, DNAJC7, DNAJB7, UNC45B, BAG4, DNAJA2, SACS, DNAJC16, STIP1, CLPX, PFDN4, SUGT1, HSPH1, DNAJB2, HSPA5, DNAJB5, DNAJC10, HSPA9, DNAJC8, STUB1, PFDN5, NUDC, HSPA6, CALR, DNAJB6, PDIA5, TTC1, PHB2, HSPB7, DNAJC4, FKBP4, DNAJA4, FKBP15, HSCB, HSP90AA1, DNAJC9, TMX1, DNAJC5G, PPID, DNAJC2, PFDN2
Column: 41467_2021_22369_MOESM10_ESM.xlsx-Figure_6b_s8a-Source

Genes (190): ODF1, HSPA1L, HSPA13, BBS12, DNAJC24, BAG6, HSPA12B, HSPB8, HSPA8, PHB1, CHORDC1, DNAJB8, PFDN4, TTC1, HSPA4, FKBP6, DNAJB2, HSPB9, DNAJC5B, DNAJC18, PDIA4, PDIA2, FKBP9, HSPH1, TXNDC5, HSP90B1, SUGT1, FKBP15, TTC5, FKBP14, FKBP10, DNAJB4, EDEM3, FKBPL, RUVBL1, DNAJC8, CALR, FKBP1B, CDC37, CRYAB, PPP5C, HSPA14, DNAJC12, AHSA1, FKBP3, PDRG1, PIH1D1, DNAJC5G, BAG3, BAG4, SGTA, PFDN1, TSC1, CCT8, CCT5, TMX1, FKBP7, VBP1, FKBP5, HSPA6, DNAJB11, CCT4, FKBP8, PPID, HSPB1, CCT6A, CLPX, HSPA2, MZB1, PPIA, PDIA6, TCP1, RUVBL2, PHB2, P4HB, DNAJB5, DNAJB7, HSPB6, HSPB2, DNAAF4, FKBP4, HSP90AB1, DNAJC2, PPIC, PDIA5, DNAJC1, CCT2, HSPB3, DNAJB12, EDEM1, DNAJB6, IFT25, AIPL1, HSPA4L, BAG1, MKKS, RPAP3, TXNDC12, UXT, TTC4, HSPA5, NUDC, DNAJC14, TTC36, DNAJA3, FKBP1A, AIP, VCP, HSPA12A, PDIA3, STUB1, PFDN6, PTGES3, DNAJB9, HYOU1, BAG2, DNAJC21, HSPE1, ERO1B, TXNDC11, HSPBP1, EDEM2, DNAJC6, DNAJB14, DNAJA2, HSPD1, CRYAA, DNAJC7, DNAJA4, BAG5, PPIB, SEC63, DNAJC22, UNC45A, CCT8L2, BBS10, DNAJC13, DNAJC27, HSP90AA1, GRPEL1, CDC37L1, TOMM34, DNAJA1, GRPEL2, TRAP1, DNAJC16, DNAJC10, DNAJC9, DNAJB1, TOMM70, DNAJB13, FKBP2, ERO1A, CCT6B, DNAJC4, TMX2, URI1, SIL1, SGTB, BCS1L, CCT3, UNC45B, DNAJC30, HSCB, TMX3, SERPINH1, DNAJC3, DNAJC5, DNAJC28, DNAJC15, ERP44, HSPA1B, CCT7, DNAJC25, CLGN, HSPA1A, ST13, PFDN5, GAK, HSPA9, FKBP11, TXNRD1, PFDN2, DNAJC19, CANX, HSPB7, STIP1, CLPB, DNAJC17, SACS
Column: 41467_2021_22369_MOESM10_ESM.xlsx-Figure_6b_s8a-Target

Genes (177): CLPB, HSPA6, HSPA1L, VCP, HSPA1A, FKBP9, DNAJA4, HSPA2, TXNDC11, DNAJC19, PFDN1, BAG3, SIL1, DNAJA1, TMX1, TXNDC5, CCT4, SACS, FKBP15, DNAJB14, UNC45B, DNAJC9, DNAJC24, DNAJC22, CCT6B, FKBP6, SGTA, TTC36, TMX2, BAG4, CCT8L2, TTC4, STIP1, PDIA3, HSPB1, GRPEL1, DNAJB8, BCS1L, HSPA5, PDIA2, DNAJC11, DNAJC17, MZB1, TTC5, PPID, DNAJC21, HSP90B1, DNAJC5, UXT, AIPL1, DNAJA3, BAG5, VBP1, DNAJB6, DNAJC4, FKBP3, SUGT1, DNAJC5G, PPIC, TOMM34, DNAJB9, DNAJB7, BAG6, HSPA12A, TXNDC12, FKBP1A, CCT8, HSPA14, CCT5, DNAJA2, DNAJB5, AHSA1, DNAJC30, HSPA8, HSPB7, EDEM3, TMX3, DNAJB4, HSPA9, DNAJC14, PFDN2, BAG2, ERP44, GAK, DNAJC8, CCT7, FKBP8, FKBP2, HYOU1, DNAJB11, DNAJC25, PFDN6, DNAJC6, EDEM1, MKKS, DNAJB12, FKBPL, CCT2, CLPX, HSPD1, DNAJC1, FKBP5, DNAJC12, AIP, CCT6A, DNAJB1, HSPA13, CRYAB, HSPA4L, P4HB, DNAJC16, TTC1, HSPB9, HSPE1, BAG1, PDIA4, DNAJC18, DNAJB2, HSPA4, HSPB8, HSPH1, CANX, FKBP7, DNAJC2, PHB1, CALR, DNAJB13, CDC37, CRYAA, DNAJC28, STUB1, PHB2, SEC63, DNAJC13, EDEM2, DNAJC3, PDIA5, HSPBP1, FKBP1B, PDIA6, DNAJC27, RPAP3, HSP90AA1, PPP5C, UNC45A, TXNRD1, HSCB, HSPB6, DNAJC10, FKBP4, TCP1, DNAJC5B, PPIA, CLGN, GRPEL2, SGTB, PTGES3, ODF1, HSPB3, PFDN5, CCT3, FKBP14, PPIB, ST13, HSPB2, DNAJC15, FKBP11, HSP90AB1, HSPA12B, TRAP1, FKBP10, PFDN4, BBS10, CDC37L1, SERPINH1, PDRG1, DNAJC7
Column: 41467_2021_22369_MOESM10_ESM.xlsx-Figure_6d-Gene_name; 41467_2021_22369_MOESM10_ESM.xlsx-Figure_6e-chaperone_name; 41467_2021_22369_MOESM10_ESM.xlsx-Figure_s8b-Gene_name

Genes (185): HSPA8, DNAJC13, TRAP1, UNC45A, DNAJB5, DNAJC16, HSPA9, PFDN2, TXNDC12, PHB2, SERPINH1, RUVBL2, FKBP11, HSPA6, HSP90AA1, FKBP1A, RUVBL1, HSPA13, DNAJC2, BAG2, DNAJC5B, DNAJB7, EDEM2, HSPA14, TXNRD1, TTC4, DNAJC18, HSPE1, FKBP4, TTC1, HSPBP1, SUGT1, P4HB, PFDN5, PDRG1, DNAJC27, FKBP9, CCT3, PFDN1, BBS10, PPID, PDIA4, STUB1, DNAJC15, CCT6A, AIPL1, HSCB, PIH1D1, BAG6, DNAJC8, DNAJC7, HSPA4L, HSPA12B, GRPEL1, IFT25, HSPB6, NUDC, UXT, CCT7, CCT8, DNAJB11, CLGN, DNAJC25, CLPB, AHSA1, TMX3, HSPA12A, PDIA3, TXNDC11, DNAJC17, SGTB, BAG1, CHORDC1, BAG5, DNAJB12, GAK, DNAJC21, DNAJA1, HSPB8, SEC63, DNAJB8, FKBPL, TTC5, FKBP8, CCT4, CRYAA, TOMM34, PFDN4, CDC37, DNAJC6, SIL1, DNAJB1, MZB1, DNAJB9, FKBP15, FKBP14, TTC36, CANX, DNAJC4, DNAJA4, VCP, RPAP3, BAG3, HSPA4, CCT5, HSP90AB1, UNC45B, DNAJA3, DNAJC24, ST13, HSPA5, HYOU1, AIP, TMX2, SACS, CLPX, DNAJC12, PFDN6, TSC1, HSPA2, FKBP3, STIP1, HSPB1, DNAJC14, DNAJC22, SGTA, CALR, FKBP2, PPIB, ERP44, HSPB3, CRYAB, PPIC, DNAJB2, DNAJC11, DNAJC28, HSPD1, DNAJA2, HSPH1, MKKS, PPP5C, DNAJB14, HSPA1L, HSPB9, GRPEL2, TXNDC5, DNAJC30, EDEM1, FKBP10, PDIA2, HSPB2, PPIA, BCS1L, DNAJB13, CDC37L1, DNAJC10, PDIA6, URI1, PHB1, DNAJB6, FKBP6, DNAJC9, TMX1, VBP1, FKBP5, TCP1, PTGES3, EDEM3, PDIA5, DNAJC19, HSPB7, DNAJC1, CCT2, HSP90B1, ODF1, DNAJB4, FKBP1B, DNAJC3, FKBP7, BBS12, BAG4, DNAJC5G, CCT6B, DNAJC5, CCT8L2
Column: 41467_2021_22369_MOESM10_ESM.xlsx-Figure_s4c-Gene_name

Genes (164): ST13, HSPA4L, DNAJB9, PDIA3, FKBP3, SGTB, PDIA2, FKBP4, TTC1, TMX1, PFDN6, BAG1, DNAJC7, PPIB, FKBP10, DNAJC2, HSP90AA1, CANX, CLGN, CCT5, DNAJC25, VCP, HSCB, HSPBP1, DNAJC17, TXNRD1, PFDN1, FKBP1A, UNC45A, ERO1A, TOMM70, BAG6, DNAJB1, STIP1, FKBP14, DNAAF4, HSP90B1, CCT7, ERO1B, CRYAB, CRYAA, DNAJC1, TTC36, NUDC, GRPEL1, CLPB, HSPA2, BAG4, TXNDC12, TTC5, SUGT1, DNAJC5, HSPA9, DNAJC24, CCT4, BCS1L, FKBP9, FKBP8, DNAJB5, P4HB, DNAJC19, HSPD1, DNAJB2, PFDN2, SERPINH1, DNAJC12, CDC37L1, HSPA1B, TCP1, TTC4, TMX2, HSPB7, CCT6B, PFDN5, HSPB1, CCT3, FKBPL, TMX3, RPAP3, CCT8, HSPA13, TOMM34, DNAJA1, PPID, BAG2, FKBP11, PDIA5, CCT6A, PIH1D1, FKBP2, VBP1, HSPA4, PPP5C, DNAJB6, SIL1, DNAJB4, HSPA5, DNAJB11, MKKS, FKBP1B, MZB1, CALR, DNAJA3, PHB2, DNAJC3, DNAJC10, ERP44, HSPA14, TSC1, PPIC, CHORDC1, URI1, DNAJC16, SACS, DNAJC8, HYOU1, HSPE1, HSPB3, STUB1, DNAJA4, DNAJC30, RUVBL2, FKBP5, PHB1, PPIA, AIP, IFT25, DNAJC13, GAK, DNAJC6, PDIA4, HSPB6, TXNDC11, HSPH1, HSPB8, CCT2, DNAJC11, HSP90AB1, EDEM3, UNC45B, FKBP7, DNAJC9, HSPA8, TXNDC5, TRAP1, DNAJB12, SEC63, DNAJB14, HSPA12A, HSPA12B, HSPA1L, BAG5, CLPX, CDC37, PFDN4, AHSA1, PTGES3, BAG3, RUVBL1, SGTA, FKBP15, PDIA6, DNAJC21, DNAJA2
Column: 41467_2021_22369_MOESM10_ESM.xlsx-Figure_s5a_top-Gene_name

Genes (191): ST13, HSPB9, DNAJB9, ODF1, HSPD1, DNAJC17, DNAJB8, HYOU1, BAG6, HSP90B1, HSPA2, TCP1, DNAJC6, CCT2, FKBP1B, DNAJB7, BCS1L, HSPH1, PDIA4, PDIA3, DNAJC27, DNAJB14, CRYAB, CCT4, MKKS, MZB1, FKBP4, TTC5, GRPEL1, EDEM2, DNAJC12, HSPB8, CDC37L1, FKBP9, EDEM1, FKBP1A, HSPBP1, CCT6A, DNAJB4, TXNDC5, BAG4, TTC1, HSPA12A, AIPL1, DNAJC2, HSP90AA1, FKBP5, HSPA4L, HSPA1B, BBS10, TXNDC11, VCP, PDIA6, CLPB, PDRG1, HSPB1, RPAP3, SACS, CCT8L2, PHB2, CRYAA, CLGN, SERPINH1, DNAJA4, HSPB3, STUB1, PPID, P4HB, HSPA1A, DNAJC5G, SGTA, PTGES3, DNAJB5, TXNRD1, DNAJC3, HSPA5, DNAJC5B, FKBP14, UNC45B, FKBPL, DNAJC14, FKBP2, DNAJB11, HSPA6, NUDC, CCT3, SEC63, ERO1A, CLPX, BAG1, STIP1, PHB1, DNAJC28, AHSA1, DNAJC1, HSCB, PIH1D1, DNAJA2, CCT6B, FKBP7, DNAJA1, DNAJC5, VBP1, SUGT1, HSPA4, DNAJB12, HSPA12B, RUVBL1, PPP5C, DNAJA3, EDEM3, TOMM70, DNAJB2, DNAJC19, PFDN4, PFDN2, SGTB, CANX, FKBP10, CHORDC1, FKBP15, TMX3, RUVBL2, BAG5, DNAJB13, TOMM34, DNAJC7, URI1, PPIC, HSPA13, HSPA9, CDC37, DNAJC30, HSPA8, DNAJC9, DNAJC21, DNAJC10, DNAJC8, DNAAF4, DNAJC11, FKBP3, DNAJC4, TRAP1, CALR, AIP, DNAJB6, PFDN6, HSPB6, ERP44, TMX2, PFDN1, FKBP11, HSP90AB1, PPIA, IFT25, HSPE1, FKBP8, GRPEL2, BAG3, TTC4, UXT, CCT7, TSC1, BAG2, DNAJC25, HSPA14, PFDN5, HSPA1L, DNAJC13, TTC36, TXNDC12, DNAJC16, HSPB7, DNAJC22, GAK, DNAJC18, DNAJC24, TMX1, FKBP6, HSPB2, BBS12, ERO1B, DNAJC15, PDIA2, SIL1, CCT5, CCT8, UNC45A, DNAJB1, PPIB, PDIA5
Column: 41467_2021_22369_MOESM10_ESM.xlsx-Figure_s6a-Name; 41467_2021_22369_MOESM10_ESM.xlsx-Figure_s6b-Chaperone

Paper: PMC8042005 (part 2 of 2)
